Paper: PMC5709309
Gene lists read by software from the paper's tables and supplementary files (Rummagene). Names were converted to human gene symbols, whatever the organism studied; row order is not kept.

Column: main.nxml--Biomarker
Caption: NGS panel testing was also performed on the tumor obtained from her interval debulking (**Table 1**)  Patient's somatic tumor testingBRAFBRCA1BRCA2ERHer2/Neu (ERBB2)PD-L1PIK3CATP53
Genes (6): BRAF BRCA1 BRCA2 CD274 PIK3CA TP53
